Paper: PMC12457817
Gene lists read by software from the paper's tables and supplementary files (Rummagene). Names were converted to human gene symbols, whatever the organism studied; row order is not kept.

Column: SIM-44-0-s001.pdf-1-C1
Genes (9): C4A, C6, C5, C9, C2, C7, SUPT20H, C3, C12orf57
